Paper: PMC7658095
Source: Rummagene, which extracts columns of genes from supplementary tables. Genes are given as human symbols even where the study used another organism, and not in the table's order.

Column: Table_3.XLSX-chayi__top100-mRNA
Caption: months, and 100 differently expressed mRNA genes (padj < 0.05) between groups were selected (**Supplementary Table 3**)  Differently expressed mRNA genes  Click here for additional data file
Genes (100): ADAMTSL3, AMT, AMY2B, ANKS1B, AQP7, AR, ARHGAP4, ATP2A1, ATP5MF, BRME1, C11orf16, C1QTNF4, C1QTNF7, C22orf15, CALHM1, CANX, CCDC39, CCNI2, CCR10, CFAP46, CLDN19, CMTM2, COL21A1, CTSE, CYP2D6, DDX25, DLGAP3, DNAJB13, DPYSL5, ESRRB, EXTL1, FAM153A, FOXH1, FTCD, GDPD4, GPR137C, GPT, GRIN2A, GRIN2C, HCN4, HIF3A, HLA-G, IL33R, KCNS1, KIF1A, KIF5C, KRT76, LHFPL4, LIMD2, LRRN4, MAGEA11, MAMDC4, MAP2K1, MAP3K19, MEI1, MIOX, MUC5AC, NCR3, NEXMIF, NGB, NKX2-2, NOBOX, NR2C2, NR5A1, OTUD1, P2RY4, PAGE2, PCDHGC5, PI16, PNLDC1, PPBP, PSMD7, PTGES3, PYGM, RETN, RPL37, RPS17, RPS6KA6, S1PR4, SHISAL2A, SLC25A45, STAG3, STPG4, SV2B, SYCP2, TAS1R1, TCP11, TDRD10, TDRD12, TMEM151B, TOMM20, TSGA10IP, TSPAN32, TUBA3E, TVP23A, ZAP70, ZFP42, ZFR2, ZMAT1, ZNF541

Column: Table_2.XLSX-mut_top100_-_副本-Somatic_Alterations
Caption: in the training set, and involved 100 most common somatic mutations in prognostic models (**Supplementary Table 2**)  Included mutant genes  Click here for additional data file
Genes (100): ABCA13, ABCC9, ADGRV1, AHNAK, AKAP9, ANK2, APC, ARID1A, ASPM, ASXL3, ATRX, CASP8, CDKN2A, CELSR2, CEMIP2, CNTN6, CNTNAP5, COL11A1, COL22A1, COL6A6, CSMD3, CTNNA2, CTNND2, CUBN, DCDC1, DMD, DNAH11, DNAH3, DNAH5, DNAH8, EPB41L3, FAM135B, FAT1, FAT3, FAT4, FBXW7, FLG, FUT9, GTF3C1, HFM1, IL1RAPL2, KMT2D, LAMA2, LRP1, LRP1B, LRRC4C, LRRK2, MACF1, MAGEC1, MDN1, MGAM, MROH2B, MUC16, MUC17, MUC5B, MYH2, MYH4, MYH8, NALCN, NAV3, NOTCH1, NPAP1, NSD1, OTOGL, PAPPA2, PCDH11X, PCDH15, PCLO, PEG3, PIK3CA, PKHD1, PKHD1L1, PRDM9, PRUNE2, PTPRT, RELN, RP1, RYR2, RYR3, SEMA5A, SI, SLIT2, SPTA1, SYNE1, SYNE2, THSD7A, TP53, TRHDE, TTN, UNC13C, USH2A, VPS13B, XIRP2, ZFHX4, ZNF208, ZNF471, ZNF536, ZNF750, ZNF804B, ZNF99
